Paper: PMC10627459
Source: Rummagene, which extracts columns of genes from supplementary tables. Genes are given as human symbols even where the study used another organism, and not in the table's order.

Column: pone.0294031.s002.docx-0-Gene
Caption: three time points (Table 2) and a list of common immune-related genes were generated (**S1 Table**)  List of differentially expressed common immune-related gene from RNA-seq results.(DOCX)  Click here for additional data file
Genes (10): BATF3 CXCL14 PTGS2 UMODL1 CCL5 FLT1 VNN2 DUSP8 TNIP3 NOS2
